Gene lists read by software from the paper's tables and supplementary files (Rummagene). Names were converted to human gene symbols, whatever the organism studied; row order is not kept.

Genes (5): MT-ND1 MT-CO1 GAPDH MT-ATP6 MT-CYB
Column: 12915_2024_1958_MOESM7_ESM.docx-0-Genes

Paper: PMC11287892
